Paper: PMC13525425
Source: Rummagene, which extracts columns of genes from supplementary tables. Genes are given as human symbols even where the study used another organism, and not in the table's order.

Column: ADVS-9999-e00020-s001.pdf-7-AGAP3; ADVS-13-e00020-s001.pdf-7-AGAP3
Genes (6): ASIC2 AKT1 USP5 OSBPL2 CAP2 ARPC3

Column: ADVS-9999-e00020-s001.pdf-9-RPL13A; ADVS-13-e00020-s001.pdf-9-RPL13A
Genes (34): CAMK2A ELAVL1 PODXL NECAP1 RPS8 RPL6 KIF1B AP2M1 PI4K2A UNC13A ARL8B RPS4X RPL7 FMR1 SCAMP5 RPS2 RPS3A IQSEC1 MYO9B RPL8 RPL13 SYNCRIP EPHB2 RAB18 ATAD1 RPL15 HNRNPA0 RPL18 RPL27A HNRNPUL2 SFPQ RPL30 RPL3 SEC22B
